Paper: PMC13747656
Gene lists read by software from the paper's tables and supplementary files (Rummagene). Names were converted to human gene symbols, whatever the organism studied; row order is not kept.

Column: v1.xml-Table_2-Gene
Genes (5): CXCL5 SOST SPP1 TNFRSF11B TNFSF11
